Source: Rummagene, which extracts columns of genes from supplementary tables. Genes are given as human symbols even where the study used another organism, and not in the table's order.

Genes (5): ADGRF5 COL4A2 GAPDH GPR183 IFITM1
Column: main.nxml-Table_1-Genes

Genes (48): ACVRL1 AGGF1 AMOT ANG ANGPTL3 ANGPTL4 ATP5IF1 BTG1 C1GALT1 CANX CDH13 CHRNA7 COL4A2 COL4A3 CXCL8 EGF EMCN EPGN ERAP1 FOXO4 HTATIP2 IL17F IL18 MYH9 NF1 NOTCH4 NPPB NPR1 NUCLEOLIN PF4 PLG PML PROK2 RHOB RNH1 ROBO4 RUNX1 SCG2 SERPINF1 SHH SPHK1 SPINK5 STAB1 TGFB2 THY1 TNFSF12 TNNI3 VEGFA
Column: mmc1.csv--Symbol

Genes (200): ABCA1 ABI1 ACVR1B ACVR2A ADGRE1 ADM ADORA2B ADRM1 AHR APLNR AQP9 ATP2A2 ATP2B1 ATP2C1 AXL BDKRB1 BEST1 BST2 BTG2 C3AR1 C5AR1 CALCRL CCL17 CCL2 CCL20 CCL22 CCL24 CCL5 CCL7 CCR7 CCRL2 CD14 CD40 CD48 CD55 CD69 CD70 CD82 CDKN1A CHST2 CLEC5A CMKLR1 CSF1 CSF3 CSF3R CX3CL1 CXCL10 CXCL11 CXCL6 CXCL8 CXCL9 CXCR6 CYBB DCBLD2 EBI3 EDN1 EIF2AK2 EMP3 EREG F3 FFAR2 FPR1 FZD5 GABBR1 GCH1 GNA15 GNAI3 GP1BA GPC3 GPR132 GPR183 HAS2 HBEGF HIF1A HPN HRH1 ICAM1 ICAM4 ICOSLG IFITM1 IFNAR1 IFNGR2 IL10 IL10RA IL12B IL15 IL15RA IL18 IL18R1 IL18RAP IL1A IL1B IL1R1 IL2RB IL4R IL6 IL7R INHBA IRAK2 IRF1 IRF7 ITGA5 ITGB3 ITGB8 KCNA3 KCNJ2 KCNMB2 KIF1B KLF6 LAMP3 LCK LCP2 LDLR LIF LPAR1 LTA LY6E LYN MARCO MEFV MEP1A MET MMP14 MSR1 MXD1 MYC NAMPT NDP NFKB1 NFKBIA NLRP3 NMI NMUR1 NOD2 NPFFR2 OLR1 OPRK1 OSM OSMR P2RX4 P2RX7 P2RY2 PCDH7 PDE4B PDPN PIK3R5 PLAUR PROK2 PSEN1 PTAFR PTGER2 PTGER4 PTGIR PTPRE PVR RAF1 RASGRP1 RELA RGS1 RGS16 RHOG RIPK2 RNF144B ROS1 RTP4 SCARF1 SCN1B SELE SELENOS SELL SEMA4D SERPINE1 SGMS2 SLAMF1 SLC11A2 SLC1A2 SLC28A2 SLC31A1 SLC31A2 SLC4A4 SLC7A1 SLC7A2 SPHK1 SRI STAB1 TACR1 TACR3 TAPBP TIMP1 TLR1 TLR2 TLR3 TNFAIP6 TNFRSF1B TNFRSF9 TNFSF10 TNFSF15 TNFSF9 TPBG VIP
Column: mmc2.csv--Gene_Symbol

Genes (205): ABCA7 ABI1 ACTR2 ACTR3 ADGRF5 ADIPOQ AGER AHSG AIF1 ALOX15 ANO6 APOA1 APOA2 APP APPL1 APPL2 ARPC2 ARPC3 ARPC4 ATG3 ATG5 ATM AZU1 BCR BPI BRK1 C1QA C2 C3 C4A C4B C5AR1 CALR CAMK1D CCL2 CCL3 CD200 CD300A CD300LF CD36 CD47 CD74 CD84 CD93 CEBPA CLEC7A CLU CNN2 COLEC10 COLEC11 CRTC3 CSF2 CSK CST7 CTSC CX3CL1 CX3CR1 CYBA CYFIP1 DNM2 DOCK2 DYSF EDN2 F2RL1 FCER1G FCGR2B FCN1 FCN2 FCN3 FER1L5 FGR FOXP1 FPR2 GAS6 GATA2 GFI1 GPR137B GRN HAMP HAVCR2 HCK HMGB1 HSPD1 IFI35 IFNG IFNGR1 IFNGR2 IL10 IL13 IL15 IL15RA IL1B IL2RB IL2RG IL31RA IL33 IL33R IL4 IL4R IL6 ITGA2 ITGAM ITGAV ITGB2 JAK2 JMJD6 JUN JUND KARS1 LAMTOR2 LAMTOR3 LAMTOR4 LBP LDLR LMAN2 LRFN5 LRRC15 LRRK2 LYAR MAPT MBL2 MERTK MFGE8 MFHAS1 MIF MMP8 MUC1 MUC12 MUC21 MYO18A NCKAP1L NHLRC2 NMI NOD2 NPRL2 NR1D1 NR1H3 OLFM4 PIP4P2 PJA2 PLA2G10 PLA2G3 PLA2G4A PLA2G5 PLCG2 PLSCR1 PODXL PRKCE PRKCG PRTN3 PTPRC PTPRJ PTX3 PYCARD RAB27A RAB31 RAC1 RACK1 RORA RRAGA SBNO2 SCARB1 SFTPD SHPK SIRPA SIRPB1 SIRPG SLC11A1 SMAGP SNCA SNX3 SOD1 SPACA3 SPHK1 STAP1 SUCNR1 SYK SYT11 SYT7 TAFA3 TGM2 THBS1 TICAM1 TLR1 TLR2 TLR3 TLR4 TLR6 TM2D1 TM2D2 TM2D3 TMEM106A TNF TNIP2 TREM2 TREX1 TRPV1 TTBK1 TUB TULP1 TYROBP VSIG4 WASF2 WNT5A ZC3H12A
Column: mmc3.csv--Symbol

Genes (1123): A2M A4GALT ABCA8 ABCC9 ABHD5 ABI3BP ABL2 ABLIM1 ACO1 ACP5 ACTG1 ACTN1 ACVRL1 ADA ADAM15 ADAM9 ADAMTS1 ADAMTS5 ADAMTS6 ADAMTS9 ADAP2 ADCYAP1 ADGRE2 ADGRF5 ADGRL2 ADGRL4 ADISSP ADRB2 AEBP1 AHR AIF1 ALDH2 ALDOA ALOX5AP ALPL ANGPT2 ANGPTL4 ANKH ANKRD65 ANXA1 ANXA11 ANXA2 ANXA3 AOC3 AOX1 AP1S2 APCDD1 APLNR APLP2 APOBEC3A APOD APOL1 APOL4 APP AQP1 AQP11 AQP3 AREG ARHGAP11A ARHGAP29 ARHGAP32 ARL15 ARL2 ARL4A ARL5B ARL6IP1 ASAH1 ASF1B ASPM ASS1 ATAD2 ATF3 ATP1B1 ATP1B2 ATP1B3 ATP6AP1 ATP6V1A ATP6V1B2 ATP6V1C1 ATP6V1E1 ATP6V1G1 AURKB B4GALT1 BACE2 BAG3 BASP1 BCAT1 BCL11A BCL2A1 BGN BHLHE40 BIRC3 BIRC5 BMPR2 BPGM BRI3 BUB1B C12orf75 C1QC C1QTNF1 C1R C1S C1orf162 C1orf54 C3 CALCRL CALD1 CALU CAMK2N1 CAV1 CAV2 CBR1 CCDC102B CCDC3 CCDC32 CCDC34 CCDC50 CCDC80 CCDC85B CCL2 CCL20 CCL21 CCL22 CCL23 CCL4 CCL4L2 CCL5 CCN1 CCN2 CCNB1 CCNB2 CCND1 CCND2 CCR1 CD109 CD14 CD151 CD2 CD200 CD22 CD24 CD276 CD34 CD38 CD3D CD4 CD52 CD59 CD63 CD69 CD7 CD74 CD79A CD82 CD83 CD8A CD9 CD93 CDA CDC42EP1 CDCA3 CDCA5 CDCA7 CDCA8 CDCP1 CDH1 CDK1 CDK15 CDKN1A CDKN1C CDKN2A CDKN3 CEBPB CEBPD CENPA CENPE CENPF CENPK CENPU CENPW CEP55 CFD CFH CFI CHEK1 CHI3L2 CHL1 CHMP1B CHN1 CHST2 CKAP2 CKAP2L CKAP4 CKS1B CKS2 CLDN15 CLDN7 CLEC11A CLEC12A CLEC14A CLEC2B CLEC9A CLSPN CLU CMIP CMKLR1 CMTM2 CMTM8 CNN3 COL12A1 COL13A1 COL15A1 COL1A1 COL1A2 COL27A1 COL3A1 COL4A1 COL4A2 COL5A1 COL5A2 COL6A1 COL6A2 COMT COPZ2 COTL1 COX5A CPD CPE CPM CPNE2 CPVL CPXM2 CR2 CRABP2 CREB3L1 CREG1 CREM CRIM1 CRIP2 CRYAB CSF2RB CSF3R CSGALNACT1 CSRP1 CSRP2 CST3 CST7 CSTA CSTB CTHRC1 CTSB CTSC CTSD CTSG CTSH CTSK CTSL CTSW CTTN CXCL1 CXCL11 CXCL12 CXCL13 CXCL14 CXCL16 CXCL2 CXCL3 CXCL8 CXCL9 CYGB CYP1B1 CYSTM1 CYYR1 DAAM1 DAB2 DCN DDR1 DEPDC1 DERL3 DHFR DHRS3 DHRS9 DIO2 DIPK2B DIRAS3 DKK3 DLC1 DLGAP5 DLX3 DMD DMKN DNAJB1 DNAJB4 DNASE1L3 DNM1 DOCK9 DPT DPYSL3 DSC2 DSE DSEL DSG2 DSP DST DSTN DUOX2 DUSP2 DUSP21 DUSP22 DUSP23 DUSP6 DUT DYSF EBF1 ECM1 EDIL3 EDN1 EDNRA EFEMP1 EFEMP2 EFHD1 EFNA1 EGFR EGR1 EGR3 EHD2 EHD4 EIF4A3 ELL2 EMCN EMP1 EMP2 ENAH ENG ENO1 ENO3 ENTPD6 EOGT EPAS1 EPHA2 EPHB4 EPS8 EREG ERG ERO1A ESAM ETHE1 ETS1 ETS2 ETV3 EVA1C EVI2A EXT1 EYA2 EZH2 F11R FABP4 FABP5 FAM111B FAM114A1 FAM171A1 FAM20C FAM3C FAM43A FAT1 FAXDC2 FBLIM1 FBLN1 FBLN5 FBN1 FCER1A FCER1G FCGR3A FCGRT FCN1 FCRL5 FDCSP FEM1A FFAR2 FGD6 FGF7 FGFR2 FGFR3 FGL2 FGR FHL2 FILIP1 FILIP1L FKBP10 FKBP1A FKBP9 FLRT2 FMO3 FNDC1 FNDC3B FNDC4 FOSB FRMD4B FRMD6 FRZB FSCN1 FSD1L FSTL1 FTH1 FTL FXYD6 FZD4 G0S2 GADD45B GALNT1 GALNT3 GALNT5 GAS1 GASK1B GATA2 GBP1 GIMAP4 GIMAP6 GIMAP7 GIMAP8 GINS1 GJA1 GJB2 GJC1 GJC2 GJD3 GLT8D2 GLTP GLUL GM2A GMNN GNAI2 GNG11 GNLY GPC1 GPCPD1 GPI GPNMB GPR157 GPR183 GPR84 GPRC5A GPRC5C GPX8 GRN GSN GSTP1 GTSE1 GZMA GZMB H1-0 H2AZ1 H4C3 HAPLN3 HAS2 HAVCR2 HBEGF HCFC1R1 HCK HDC HEBP2 HECW2 HEG1 HELLS HES1 HEY1 HHEX HJURP HMGA1 HMGB2 HMMR HNMT HOPX HPGD HS3ST1 HSP90B1 HSPA1A HSPA1B HSPA2 HSPA5 HSPB1 HSPD1 HSPH1 HTRA1 HYAL2 ID1 ID2 ID3 ID4 IDO1 IER3 IFI27 IFI44L IFI6 IFIT1 IFIT2 IFIT3 IFITM1 IFITM3 IFNG IFT25 IGFBP3 IGFBP4 IGFBP5 IGFBP6 IGFBP7 IKZF2 IL13RA1 IL18 IL1B IL1R1 IL1RN IL2RB IL32 IL33R IL3RA IL6ST IL7R INHBB INSR IRAG1 IRF4 IRF6 IRF7 IRF8 IRS2 IRX3 ISG15 ISYNA1 ITGA1 ITGA10 ITGA2B ITGA3 ITGA5 ITGA6 ITGAV ITGB2 ITGB5 ITGB8 ITGBL1 ITM2C ITSN1 JAG1 JAG2 JAML JCHAIN JDP2 JUN JUP KCNE4 KCTD12 KDR KIAA0040 KIAA1217 KIF11 KIF14 KIF18A KIF20B KIF23 KIF2C KIF4A KIFC1 KLF2 KLF4 KLF6 KLHL23 KLRB1 KLRD1 KPNA2 KREMEN1 KRT17 KYNU LAMA4 LAMA5 LAMB1 LAMB2 LAMB3 LAMC1 LAMP3 LAPTM4A LAPTM4B LBH LCN2 LDB2 LDHA LDLR LEPR LGALS1 LGALS2 LGALS3 LGALS3BP LGALS9 LGI4 LILRA5 LILRB4 LIMCH1 LIPA LITAF LMNB1 LMO4 LMO7 LOX LOXL2 LPAR6 LPCAT2 LRP1 LRRC15 LRRK2 LSP1 LTB LTBP1 LTBP2 LUM LUZP1 LY6E LY86 LYZ MAD2L1 MAF MAF1 MAFB MAFF MAL MAP1A MAP1B MAP4K4 MARCKS MARCKSL1 MAST4 MATN2 MBOAT2 MCAM MCEMP1 MCM2 MCM4 MCM5 MCM6 MCM7 MCTP1 MDH1 MDK MED24 MELK MEOX1 MFAP4 MFGE8 MGLL MGP MGST2 MIDN MITF MKI67 MMP13 MMP14 MMP2 MMP21 MMP23B MMP9 MMRN2 MND1 MNDA MOCS1 MPEG1 MPZL2 MRC2 MS4A1 MS4A6A MSRB1 MSX1 MT1E MT1G MT2A MTUS1 MX1 MXD1 MXRA5 MYBL2 MYC MYH10 MYH11 MYL9 MYLK MYO10 MYO1B MYO6 MYOF MZB1 NAAA NARF NBL1 NCAPG NCAPH NCF2 NCOA7 NCOR2 NDC80 NDFIP2 NDRG1 NDRG2 NEBL NET1 NEURL1B NEXN NFIA NFIB NFIX NFKBIZ NGFR NHERF1 NIBAN2 NID1 NKG7 NME1 NNMT NOSTRIN NOTCH3 NOTCH4 NPC2 NPDC1 NPTN NR2F2 NR4A2 NR4A3 NREP NRGN NRP1 NRP2 NT5E NTM NUF2 NUSAP1 OAF OAS1 OASL OLFM1 OLFML2A OLFML2B OLFML3 OLR1 OMD P2RY6 PAICS PALMD PAPPA PARM1 PCDH1 PCNA PCSK5 PDE3A PDGFA PDGFD PDGFRB PDGFRL PDLIM1 PDLIM7 PDP1 PDPN PEA15 PECAM1 PERP PHLDA1 PHLDA2 PHLDB2 PI3 PID1 PIK3R3 PIM3 PKM PKN3 PKP4 PLA1A PLAC8 PLAT PLAU PLAUR PLCB1 PLCE1 PLD3 PLD4 PLEK PLIN2 PLK2 PLOD1 PLPP1 PLPP3 PLPPR4 PLS3 PLSCR1 PLVAP PLXDC1 PLXDC2 PMAIP1 PMEPA1 PMP22 PNP PODXL POLR3G POSTN PPA1 PPDPF PPIC PPIF PPP1R12B PPP1R14B PPP1R15A PRC1 PRCP PRDM1 PRDX1 PRDX3 PRDX4 PRELP PRF1 PROCR PROS1 PRR11 PRRG4 PRSS23 PRXL2A PSAP PSMF1 PTAFR PTGDS PTGER3 PTGFRN PTGIS PTGS2 PTMS PTN PTP4A3 PTPN13 PTPN14 PTPRB PTPRF PTTG1 PTTG1IP PTTG1IP2 PXDN QPCT RAB11FIP1 RAB13 RAB20 RAB27B RACGAP1 RAD51 RAD51AP1 RAI14 RAMP2 RAN RAPGEF5 RBBP6 RBBP8 RBFOX2 RBM47 RBP7 RBPMS RCAN1 RCAN2 RCN1 RDH10 RDX REL RFC4 RGCC RGS1 RGS10 RGS11 RGS12 RGS13 RGS14 RGS16 RGS2 RGS21 RGS3 RGS5 RHOB RHOJ RIN2 RIOK3 RNASE1 RNASE11 RNASE2 RNASE6 RND1 RND3 RNF19B ROBO1 RRAS RRBP1 RRM1 RRM2 RSAD2 RUVBL2 S100A10 S100A11 S100A13 S100A14 S100A16 S100A4 S100A6 S100A8 S100A9 S100B S100P S1PR1 SAMD9 SAMHD1 SAT1 SCARB2 SCCPDH SCNN1A SCPEP1 SDC1 SDC3 SDC4 SDCBP2 SEC11C SELE SEMA4B SEMA6A SEPTIN11 SEPTIN4 SERINC2 SERPINA1 SERPINE1 SERPINE2 SERPINF1 SERPINH1 SERPINI1 SFRP1 SFRP2 SFRP4 SGK1 SGMS1 SH3BGRL3 SH3PXD2A SHCBP1 SIGLEC10 SKA1 SKA3 SLAMF7 SLC11A1 SLC11A2 SLC15A4 SLC25A37 SLC25A5 SLC25A51 SLC25A52 SLC29A1 SLC2A1 SLC2A5 SLC39A14 SLC51A SLC5A3 SLC6A6 SLC7A11 SLC7A2 SLC7A5 SLC7A8 SLPI SMAD1 SMAD6 SMC2 SMC4 SMIM3 SMOC2 SMS SNCA SNX10 SOCS3 SOD2 SOD3 SOX15 SOX4 SPARC SPARCL1 SPATS2L SPI1 SPIB SPINT2 SPON1 SPRR2A SPRY1 SPRY4 SPTBN1 SPTSSA SRGN SRPX SSPN SSR4 STAB1 STEAP4 STING1 STMN1 STOM STX11 SULF1 SVIL SWAP70 SYK SYNPO TACC3 TACSTD2 TAGLN2 TCF19 TCF4 TCIRG1 TDRD3 TEAD1 TEAD3 TENM2 TFAP2C TFEC TFRC TGFB1I1 TGFB3 TGFBI TGFBR2 TGM2 THAP2 THBD THBS1 THBS2 THY1 TIE1 TIGIT TIMP1 TIMP2 TIMP3 TINAGL1 TK1 TKT TLR2 TMBIM1 TMEM119 TMEM165 TMEM176A TMEM176B TMEM204 TMEM255B TMEM41A TMEM70 TMPRSS11D TMSB10 TNC TNFAIP2 TNFAIP3 TNFAIP6 TNFRSF10D TNFRSF12A TNFRSF21 TNFRSF9 TNFSF10 TNFSF13B TNIP3 TNS1 TOP2A TP53INP1 TP53INP2 TPI1 TPM1 TPM2 TPM4 TPSAB1 TPSB2 TPX2 TRAF1 TRIB1 TRPM2 TSC22D1 TSHZ2 TSPAN1 TSPAN13 TSPAN15 TSPAN18 TSPAN6 TSPO TUBA1A TUBA1B TUBB TUBB1 TUBB2A TUBB6 TXN TXNIP TYMS TYROBP UACA UBE2C UBE2S UBE2T UCP2 UHRF1 UPP1 UQCRH VAMP5 VAMP8 VASH1 VAT1 VCAM1 VCAN VEGFA VGLL3 VIM VWA5A WASL WDFY4 WLS WNT10A WNT5A WWTR1 XCL2 XRCC2 YBX3 YWHAE ZC3H12A ZC3HAV1 ZFHX4 ZNF185 ZNF331 ZNF385A ZNF385D ZWINT
Column: mmc7.csv--Unnamed_0

Genes (1249): A2M ABHD5 ABI3 ABI3BP ABL2 ABLIM1 ACKR3 ACOT7 ACP5 ACSL1 ACSL4 ACTG1 ACTN1 ADAM12 ADAM28 ADAMDEC1 ADAMTS2 ADAMTS6 ADAMTS9 ADAP2 ADGRE2 ADGRL2 ADISSP ADM ADRB2 AEBP1 AHR AIF1 AKAP1 AKAP12 AKR1B1 AKR1B10 AKR1C3 ALCAM ALDH1A1 ALDH1A3 ALDH2 ALDOA ALOX5AP ALPL ANGPT1 ANGPTL1 ANGPTL2 ANGPTL4 ANKH ANKRD37 ANLN ANPEP ANTXR1 ANXA1 ANXA11 ANXA13 ANXA2 ANXA3 ANXA5 AOX1 AP1S2 APCDD1 APLNR APLP2 APOBEC3A APOD APOL1 APOLD1 APP AQP9 AREG ARHGAP11A ARHGAP32 ARL4A ARL5B ARL6IP1 ASAH1 ASF1B ASPM ASPN ATAD2 ATAD5 ATF3 ATF5 ATP1B3 ATP6AP1 ATP6AP2 ATP6V0E1 ATP6V1A ATP6V1C1 ATP6V1F ATP6V1G1 ATP6V1H AURKA AURKB AVPI1 AXL B4GALT1 BACE2 BAG3 BASP1 BCAS2 BCL11A BCL2A1 BCL2L11 BGN BHLHE40 BIRC3 BIRC5 BMAL2 BMPR2 BRCA1 BRI3 BUB1B C11orf96 C12orf75 C1QA C1QB C1QC C1R C1S C1orf115 C1orf162 C1orf54 C2 C3 C5AR1 CADM1 CADM3 CALD1 CALU CAPG CARHSP1 CAV1 CBR1 CCDC34 CCDC50 CCDC80 CCDC85B CCDC88A CCL2 CCL20 CCL21 CCL22 CCL23 CCL3 CCL4 CCL4L2 CCL5 CCN1 CCN2 CCNB1 CCNB2 CCND1 CCND2 CCR1 CD109 CD14 CD151 CD163 CD2 CD22 CD24 CD248 CD33 CD38 CD3D CD4 CD46 CD52 CD55 CD59 CD63 CD69 CD7 CD74 CD79A CD82 CD83 CD84 CD86 CD8A CD8B CD9 CD93 CDA CDC20 CDC42EP1 CDCA3 CDCA5 CDCA7 CDCA8 CDH11 CDK1 CDK15 CDK6 CDKN1A CDKN2C CDKN3 CEACAM1 CEBPB CEBPD CENPA CENPE CENPF CENPK CENPU CENPW CEP55 CERCAM CFD CFH CHEK1 CHI3L2 CHMP1B CHST15 CHST2 CIRSR CITED2 CITED4 CKAP2 CKAP2L CKAP4 CKS1B CKS2 CLDN1 CLDN15 CLEC10A CLEC11A CLEC12A CLEC2B CLEC4E CLEC7A CLEC9A CLIC2 CLMP CLNK CLSPN CLU CMIP CMTM2 COCH COL12A1 COL13A1 COL14A1 COL15A1 COL1A1 COL1A2 COL27A1 COL3A1 COL4A1 COL4A2 COL5A1 COL6A1 COL6A2 COL6A3 COL8A1 COMT COPZ2 COTL1 COX5A COXFA4L3 CPA3 CPD CPM CPNE3 CPVL CPXM1 CPXM2 CR2 CRABP2 CREB3L1 CREG1 CREM CRIP2 CRISPLD1 CRISPLD2 CSF1 CSF2RB CSF3R CSGALNACT1 CSRP1 CSRP2 CST3 CST7 CSTA CSTB CTDSPL CTHRC1 CTSB CTSC CTSD CTSG CTSH CTSK CTSL CTSO CTSS CTSW CTSZ CX3CR1 CXCL1 CXCL11 CXCL12 CXCL13 CXCL14 CXCL16 CXCL2 CXCL3 CXCL8 CXCL9 CXCR2 CYBB CYBRD1 CYP1B1 CYP27A1 CYSTM1 DAAM1 DAB2 DCN DDR2 DENND2C DEPDC1 DERL3 DHCR24 DHFR DHTKD1 DIAPH3 DIO2 DIRAS3 DLC1 DLGAP5 DNAJB1 DNAJB11 DNAJB4 DNASE1L3 DNASE2 DNM1 DPT DPYSL3 DSEL DST DSTN DUOX2 DUSP10 DUSP2 DUSP21 DUSP23 DUSP4 DUSP5 DUSP6 DUT ECM1 EDIL3 EDN1 EFEMP1 EFEMP2 EFNA1 EFNB2 EGFL6 EGFR EGLN3 EGR1 EGR2 EGR3 EHF ELK3 ELL2 ELOVL7 EMP1 ENAH ENG ENO1 ENO3 ENPP2 ENTPD6 EPB41L1 EPB41L2 EPDR1 EPHX1 EPS8 EPS8L1 ERG ERO1A ESAM ETS1 ETV3 EVI2A EXT1 EYA2 EZH2 F11R F3 FABP5 FADS1 FAM107A FAM111B FAM114A1 FAM20C FANCI FAXDC2 FBLN1 FBLN2 FBLN5 FBN1 FBP1 FBXO32 FCER1A FCER1G FCER2 FCGBP FCGR1A FCGR2B FCGR3A FCGR3B FCGRT FCN1 FCRL5 FDCSP FEM1A FFAR2 FGF7 FGFR1 FGFR3 FGL2 FGR FHL1 FHL2 FILIP1L FKBP10 FKBP11 FKBP14 FKBP1A FLRT2 FMOD FN1 FNDC1 FNDC3B FNDC4 FOLR2 FOSB FOXC1 FPR3 FREM1 FRMD4B FRMD6 FRZB FSCN1 FSD1L FST FSTL1 FTH1 FTL FUCA1 FZD1 G0S2 GADD45B GAL3ST4 GALNT1 GALNT11 GALNT12 GALNT13 GALNT14 GALNT15 GAPT GAS1 GASK1B GATA2 GBP1 GBP4 GBP5 GCA GCSAML GEM GINS1 GJA1 GLT8D2 GLTP GLUL GM2A GNAI1 GNAI2 GNG11 GNG12 GNLY GNS GPAT3 GPCPD1 GPI GPNMB GPR183 GPX3 GPX8 GRAP2 GRHL1 GRN GRPEL2 GSN GSTP1 GTSE1 GXYLT2 GZMA GZMB GZMH GZMK H1-0 H1-2 H2AC6 H2AZ1 H4C3 HAPLN3 HAVCR2 HBEGF HCAR2 HCFC1R1 HCK HDC HDLBP HEBP2 HECW2 HEG1 HELLS HERPUD1 HES1 HJURP HK2 HMCN1 HMGA1 HMGB2 HMGB3 HMMR HMOX1 HNMT HOPX HPGD HS3ST1 HSP90B1 HSPA1A HSPA1B HSPA5 HSPA6 HSPB1 HSPB8 HSPD1 HSPH1 HTRA1 ICAM1 ID1 ID2 ID3 IDO1 IER3 IFI27 IFI30 IFI44L IFI6 IFIT1 IFIT2 IFIT3 IFITM1 IFITM3 IFNG IFT25 IGF1 IGF1R IGFBP3 IGFBP4 IGFBP5 IGFBP6 IGFBP7 IKZF2 IL11RA IL13RA1 IL17A IL18 IL1A IL1B IL1R1 IL1R2 IL1RN IL24 IL2RA IL2RB IL32 IL3RA IL6ST IL7R IMPA2 INHBA INSR IRAG1 IRF4 IRF6 IRF7 IRF8 IRS2 ISG15 ISLR ITGA10 ITGA2B ITGA3 ITGA5 ITGA6 ITGA8 ITGAV ITGAX ITGB2 ITGB5 ITGBL1 ITM2A ITM2C ITPKC JAG1 JAM2 JAML JCHAIN JDP2 JUN JUP KANK2 KATNBL1 KCNA5 KCNJ15 KCNJ2 KCNMA1 KCTD12 KIAA0040 KIF11 KIF14 KIF15 KIF18A KIF18B KIF20B KIF23 KIF2C KIF4A KIFC1 KIT KITLG KLF2 KLF4 KLF6 KLRB1 KLRD1 KPNA2 KREMEN1 KRT17 KRT19 KRT5 LAG3 LAIR1 LAMA4 LAMA5 LAMB1 LAMB2 LAMB3 LAMC1 LAPTM4A LAPTM4B LBH LCN2 LDHA LDLR LDLRAD4 LEPR LGALS1 LGALS12 LGALS13 LGALS14 LGALS16 LGALS2 LGALS3 LGALS3BP LGALS9 LGMN LILRA5 LILRB1 LILRB2 LILRB3 LIMCH1 LIPA LITAF LMNB1 LMO2 LMO4 LOX LPAR6 LPCAT2 LRG1 LRP1 LRRC15 LRRK2 LSP1 LST1 LTB LTBP1 LTBP2 LUM LY6E LY86 LYPD3 LYZ MACC1 MAD2L1 MAF MAF1 MAFB MAFF MAL MAP1A MAP4K4 MARCKS MARCKSL1 MBOAT2 MCEMP1 MCM2 MCM4 MCM5 MCM6 MCM7 MCTP1 MDH1 MDK MED24 MEIS2 MELK MFAP4 MGP MGST2 MIDN MITF MKI67 MME MMP13 MMP14 MMP2 MMP21 MMP23B MMRN1 MND1 MNDA MOXD1 MRC2 MS4A1 MS4A12 MS4A4A MS4A6A MS4A7 MSR1 MSRB1 MSRB3 MSX1 MT1E MT1F MT1X MT2A MUC1 MX1 MXD1 MXRA5 MXRA8 MYB MYBL2 MYC MYH10 MYH11 MYL9 MYO10 MYO6 MYOF MZB1 NAAA NAMPT NARF NBL1 NCAM1 NCAPG NCAPG2 NCAPH NCF2 NCOA7 NCOR2 NDC80 NDN NDNF NDUFA12 NDUFB5 NEGR1 NET1 NFATC4 NFIA NFIB NFIX NFKBIA NFKBIZ NHERF1 NIBAN2 NIBAN3 NID1 NINJ1 NKG7 NLGN2 NLRP3 NME1 NNMT NOTCH4 NPC2 NPTN NR1H3 NR4A2 NR4A3 NREP NRP2 NTRK2 NUF2 NUSAP1 OAF OAS1 OASL OLFML2A OLFML2B OLFML3 OLR1 OMD OSM OXR1 P2RY1 P2RY13 P2RY14 PAICS PALLD PAPPA PAPSS2 PARM1 PAX5 PCDH18 PCNA PCOLCE PCOLCE2 PCSK5 PDE3A PDGFD PDGFRA PDGFRL PDLIM1 PDLIM5 PDLIM7 PDZK1IP1 PEA15 PECAM1 PELI1 PERP PFKFB3 PHACTR1 PHLDA1 PHLDA2 PHLDB2 PHPT1 PI3 PID1 PIGC PIGQ PIM2 PIM3 PKM PKP4 PLAC8 PLAT PLAUR PLBD1 PLCB4 PLD3 PLD4 PLEK PLEK2 PLEKHA5 PLIN2 PLK1 PLOD2 PLPP1 PLPP3 PLS3 PLSCR1 PLTP PLXDC2 PMAIP1 PMEPA1 PMP22 PNP PODXL POLR1F POSTN POU2AF1 PPA1 PPDPF PPIC PPIF PPL PPP1R12B PPP1R14B PPP1R15A PRC1 PRCP PRDM1 PRDX1 PRDX3 PRDX4 PRELP PRF1 PRMT9 PROK2 PROS1 PRR11 PRRG4 PRRX1 PRSS23 PRSS27 PRXL2A PSAP PSAT1 PTAFR PTGDS PTGES PTGFR PTGFRN PTGIS PTGS1 PTGS2 PTK6 PTMS PTN PTP4A3 PTPN14 PTPRD PTPRE PTPRF PTTG1 PTTG1IP PTTG1IP2 PXDN PYGL QPCT RAB11A RAB11FIP1 RAB13 RAB27B RAB30 RAB31 RACGAP1 RAD51 RAD51AP1 RALGPS2 RAN RARRES1 RASSF4 RBBP6 RBFOX2 RBP1 RBP7 RCAN1 RCN1 RCN3 RDX REL RFC4 RGS1 RGS10 RGS11 RGS12 RGS16 RGS2 RGS21 RGS22 RGS3 RGS5 RHAG RHOB RHOBTB3 RIOK3 RNASE1 RNASE2 RNASE6 RND1 RNF19B RNGTT ROBO1 RRBP1 RRM1 RRM2 RSAD2 RUVBL2 S100A10 S100A11 S100A13 S100A14 S100A4 S100A6 S100A8 S100A9 S100B S100P S1PR1 SAMD9 SAMHD1 SAT1 SCARB2 SCCPDH SCD SCPEP1 SDC1 SDC2 SDC3 SEC11C SELE SELL SEMA4B SEMA5A SEMA7A SEPTIN11 SERPINA1 SERPINA11 SERPINB1 SERPINB11 SERPINB12 SERPINB13 SERPINB9 SERPINE1 SERPINF1 SERPING1 SERPINH1 SERPINI1 SFN SFRP1 SFRP4 SGCB SGCE SGK1 SGMS1 SGMS2 SH3BGRL3 SH3PXD2A SHANK3 SHCBP1 SIGLEC10 SKA1 SKA3 SLAMF7 SLAMF8 SLC11A1 SLC11A2 SLC12A8 SLC15A4 SLC1A3 SLC25A37 SLC25A5 SLC25A51 SLC25A52 SLC29A1 SLC2A1 SLC2A5 SLC38A5 SLC39A14 SLC40A1 SLC43A2 SLC44A1 SLC45A3 SLC51A SLC5A3 SLC6A6 SLC7A5 SLC7A8 SLCO2B1 SLIT2 SLPI SMARCA1 SMC2 SMC4 SMPD3 SMPDL3A SMS SNAI1 SNCA SNX10 SOCS3 SOD2 SOD3 SORT1 SOX4 SPAG5 SPARC SPARCL1 SPATS2L SPI1 SPIB SPINT1 SPINT2 SPON1 SPON2 SPRY1 SPTBN1 SPTSSA SRGN SRPX SSPN SSR4 ST3GAL4 STAB1 STEAP4 STING1 STMN1 STOM STX11 SULF2 SULT1B1 SVEP1 SVIL SYK SYNPO TACC3 TACSTD2 TAGLN2 TBX3 TCF19 TCF4 TCIRG1 TDRD3 TEAD1 TFAP2C TFEC TFR2 TFRC TGFA TGFB3 TGFBI TGFBR2 TGFBR3 TGM2 THAP2 THBD THBS1 THBS2 THEMIS2 THSD4 THY1 TIE1 TIFA TIGIT TIMP1 TIMP2 TIMP3 TINAGL1 TJP1 TK1 TKT TLR2 TMBIM1 TMCC3 TMEM119 TMEM150A TMEM150C TMEM176A TMEM176B TMEM204 TMEM255B TMEM98 TMPRSS11D TMSB10 TNF TNFAIP2 TNFAIP3 TNFAIP6 TNFRSF12A TNFSF10 TNS1 TOP2A TP53INP1 TPI1 TPM1 TPM2 TPM4 TPSAB1 TPSB2 TPX2 TRAF1 TREM1 TRIB1 TRIM16 TROAP TSC22D1 TSKU TSPAN13 TSPAN2 TSPAN7 TSPO TSPO2 TTC9 TTK TTN TUBA1A TUBA1B TUBB TUBB1 TWIST2 TXN TXN2 TXNDC17 TXNIP TXNRD1 TYMS TYROBP UBE2C UBE2S UBE2T UCP2 UGCG UHRF1 UNC5B UPP1 UQCRH USP6NL VAMP5 VAMP8 VAT1 VCAM1 VCAN VDAC1 VEGFA VGLL3 VIM VSIG10L VSTM4 WASL WDFY4 WDR43 WLS WNT10A WNT5A XBP1 XCL2 XRCC2 YBX3 YWHAE YWHAG YWHAH ZBTB10 ZC3H12A ZC3HAV1 ZFAND2A ZFHX4 ZFP36 ZNF331 ZNF503 ZWINT
Column: mmc8.csv--Unnamed_0

Paper: PMC12213963
